Paper: PMC9204949
Source: Rummagene, which extracts columns of genes from supplementary tables. Genes are given as human symbols even where the study used another organism, and not in the table's order.

Column: 13073_2022_1069_MOESM1_ESM.xlsx-Table_S1-Unnamed_4
Caption: Previously, we identified genetic diagnoses in 47 of **1**  Additional file 1: Table S1. The evolution of diagnostic yield; detailed overview of all 103 previous unsolved cases
Genes (33): CDK5R2, CLIC2, ACSL4, KAT8, WNK1, DCTN1, PPP2CA, PNPLA6, PPP1CB, BRWD3, MDN1, CELSR1, CDH13, HNRNPK, TBC1D24, CSNK2A1, LMBRD2, LSR, HSD17B1, MYO10, ADPRS, STAU2, C19orf12, HOXD3, ZNF41, KAT6B, ZNF711, DHCR24, DHX30, PRPF8, KDM2B, PRPF40B, CSNK2B

Column: 13073_2022_1069_MOESM1_ESM.xlsx-Table_S1-Unnamed_7
Caption: Previously, we identified genetic diagnoses in 47 of **1**  Additional file 1: Table S1. The evolution of diagnostic yield; detailed overview of all 103 previous unsolved cases
Genes (22): LAMA1, KMT2B, PIK3R2, SRCAP, MDN1, HNRNPK, SLC6A1, PRPS1, ADPRS, ACSL4, HSD17B10, CDH13, LMBRD2, STAU2, DCTN1, DHX30, TSC1, CELSR1, CSNK2A1, SATB2, NAA15, PPP2CA

Column: 13073_2022_1069_MOESM1_ESM.xlsx-Table_S1-Unnamed_11
Caption: Previously, we identified genetic diagnoses in 47 of **1**  Additional file 1: Table S1. The evolution of diagnostic yield; detailed overview of all 103 previous unsolved cases
Genes (36): CELSR1, FOXP1, NSUN2, PRPS1, CDH13, SRCAP, CLIC2, EP300, CACNA1A, KAT8, PRPF8, NALCN, MDN1, WNK1, PAK1, STAU2, KAT6B, TBC1D24, LMBRD2, KDM2B, CSNK2B, PPP1CB, KMT2D, LSR, CHD2, NUS1, ACTG1, LAS1L, CDK16, ANKRD11, LAMA2, BRWD3, DCTN1, CUX1, PAX3, CDK5R2

Column: 13073_2022_1069_MOESM1_ESM.xlsx-Table_S1-Unnamed_13
Caption: Previously, we identified genetic diagnoses in 47 of **1**  Additional file 1: Table S1. The evolution of diagnostic yield; detailed overview of all 103 previous unsolved cases
Genes (51): PAK1, HSD17B10, SLC6A1, PPP1CB, TBC1D24, TSC1, ADPRS, CDK5R2, LAMA2, KAT6B, PAX3, LAS1L, PRPS1, CDH13, SATB2, LAMA1, DHX30, KMT2D, HNRNPK, PPP2CA, BRWD3, CUX1, KAT8, NAA15, CHD2, CACNA1A, ACSL4, MDN1, DCTN1, LMBRD2, KDM2B, EP300, CDK16, ACTG1, NALCN, NTAN1, PIK3R2, NUS1, SRCAP, KMT2B, NSUN2, LSR, ANKRD11, STAU2, CSNK2A1, FOXP1, CELSR1, CSNK2B, WNK1, CLIC2, PRPF8

Column: 13073_2022_Article_1069.nxml--Unnamed_2
Caption: Previously, we identified genetic diagnoses in 47 of **1**  The evolution of diagnostic yield; 31 novel genetic diagnoses after 5 years of systematic follow-upHNRNPKCSNK2A1ADPRHL2DHX30CSNK2BC19orf12PPP2CAKAT8SNORD118TBC1D24HSD17B1ACSL4DHCR24–PRPF40BHOXD3ZNF41severalPNPLA6ZNF711
Genes (28): KMT2D, CSNK2B, FOXP1, PRPS1, HNRNPK, NUS1, PPP2CA, TSC1, SATB2, KAT8, CSNK2A1, EP300, NALCN, DHX30, ANKRD11, PIK3R2, PAK1, ARX, HSD17B10, TBC1D24, SLC6A1, ACSL4, NSUN2, SRCAP, LAMA1, ADPRS, NAA15, KMT2B

Column: 13073_2022_Article_1069.nxml--Unnamed_9
Genes (17): PNPLA6, TBC1D24, HNRNPK, HSD17B1, ZNF711, CSNK2A1, PRPF40B, ACSL4, DHCR24, ZNF41, PPP2CA, ADPRS, DHX30, KAT8, C19orf12, CSNK2B, HOXD3
